Source: Rummagene, which extracts columns of genes from supplementary tables. Genes are given as human symbols even where the study used another organism, and not in the table's order.

Genes (9): APOB, APOE, CELSR2, DOCK6, LDLR, LPA, MTHFD2L, PCSK9, ZPR1
Column: main.nxml-Table_2-Nearest_gene_s

Genes (8): ADAMTS7, APOE, CELSR2, LDLR, LPA, PCSK9, SSC4D, ZPR1
Column: main.nxml-Table_3-Nearest_gene_s

Paper: PMC11847287
